Paper: PMC5751259
Gene lists read by software from the paper's tables and supplementary files (Rummagene). Names were converted to human gene symbols, whatever the organism studied; row order is not kept.

Column: ijms-18-02657.nxml--Gene_Symbol
Caption: miRDB (Available online: http://mirdb.org/) were used for second step target prediction (Table 3 and **Table 4**)  The target prediction of upregulated microRNAs in 786-O under long-term hypoxia treatmentCYBRD1IL17RELIN7APLSCR4SEMA3AMOCS1KSR1PDK4BTG2CLDN2PTCH1SYNJ1CACNA2D1SAMD12MAPTEGR1ULK2LUMNTRK3VASH1
Genes (20): BTG2, CACNA2D1, CLDN2, CYBRD1, EGR1, IL17RE, KSR1, LIN7A, LUM, MAPT, MOCS1, NTRK3, PDK4, PLSCR4, PTCH1, SAMD12, SEMA3A, SYNJ1, ULK2, VASH1

Column: ijms-18-02657.nxml--Gene_Symbol_1
Genes (27): AFAP1, ALPK3, APLN, CAMK1D, CHRDL1, CRABP2, DGKI, DIRAS2, EIF4E3, FBN1, GNG4, GPRC5B, HMGA1, INHBB, KCNK3, KIAA0513, LIMD2, MDGA1, OAS1, OLFML2A, SLC7A6, SPNS3, SPTLC2, TCF7, TIMP2, VEGFA, WNT7B
